Paper: PMC11201305
Gene lists read by software from the paper's tables and supplementary files (Rummagene). Names were converted to human gene symbols, whatever the organism studied; row order is not kept.

Column: 13098_2024_Article_1359.nxml-Table_2-Encoding_genes_of_target_proteins
Genes (10): DPP4, KCNJ11, PRKAB1, INSR, SLC5A2, ABCC8, GLP1R, ETFDH, PPARG, M6PR

Column: 13098_2024_Article_1359.nxml-Table_2-Gene_location
Genes (9): PPARG, KCNJ11, DPP4, ABCC8, INSR, GLP1R, GPD2, M6PR, SLC5A2
